Paper: PMC5569002
Gene lists read by software from the paper's tables and supplementary files (Rummagene). Names were converted to human gene symbols, whatever the organism studied; row order is not kept.

Column: v1.xml-Table_2-Unnamed_3
Genes (9): ADGRA2 CTSK DCXR ESF1 JMJD6 NEFH RBFA TAAR1 USP24
